Paper: PMC4661881
Gene lists read by software from the paper's tables and supplementary files (Rummagene). Names were converted to human gene symbols, whatever the organism studied; row order is not kept.

Column: ijms-16-26023.nxml--Gene
Caption: four selected proteins could be determined in subjects with later preeclampsia and healthy controls. **Table 5**  Case-control comparisons among detected peptidesCaseFN1PAEPCFHR1S100A8
Genes (5): LUM, CRP, MBL2, BTD, S100A8
